Source: Rummagene, which extracts columns of genes from supplementary tables. Genes are given as human symbols even where the study used another organism, and not in the table's order.

Genes (922): GADD45B, MSH2, TTC36, ANKRD55, GARS1, TIAM2, MND1, RCAN1, STXBP6, ABCC4, TGDS, OLA1, AMDHD1, SNRPD2, TET3, TTPAL, ZNF217, CLEC4M, RABIF, PPP1R35, KIF20A, GJB2, CLSTN1, UBE2C, GREM2, AGBL3, SMIM19, GCN1, UROC1, PCCA, CBX1, CFP, CYP4A11, HELLS, GLYAT, PSPH, DIAPH3, NCAPH, LIPG, DNMT1, HYAL1, ZNF385B, ACKR5, BEND3, COIL, CENPK, TRIM6, PBK, EZH2, MASTL, ARHGAP18, NR1I2, SLC31A1, ZMYM1, DLG5, RAP2A, C12orf75, FIGNL1, APOA1, CCDC34, TLR3, DNMT3A, RETREG1, HPX, KPNA2, FBP1, KNSTRN, ANXA10, NPM1, CENPE, PPP1R3B, JRKL, AIG1, LUC7L3, PTPRD, DCXR, STEAP3, MFSD2A, SUZ12, CPAP, PLP2, TRPM8, AKR1C3, MSI2, GLUD2, DMGDH, HLTF, ASL, ADAMTSL3, KLHL2, RFX3, MCEE, INTS4, ST3GAL6, CHKA, SLC7A11, RASSF4, TUBA1B, MLYCD, SFR1, HGFAC, MCM2, C1RL, DROSHA, PNP, VIPR1, IL18R1, ACAA2, PRKAA2, RFC4, C9, RAE1, MED20, UXS1, DARS2, NAT2, N4BP2L1, RDH16, STEAP4, GNAZ, LRRC1, KCND3, CCNA2, NUP43, MAN1A1, WASF1, ALDH18A1, PARPBP, PDE11A, P4HA2, IMPDH2, FTSJ3, NFXL1, FYN, CYP2A6, ASPDH, RIMOC1, NKIRAS1, ARK2C, KCTD6, TPX2, FCN3, RIDA, HNRNPU, MAML1, CCL23, PPIA, NR1H4, BMPER, LCMT1, ZNF738, CENPW, TRIM28, PIGT, MCRS1, CNOT6, LARP1, ACADL, GBA3, NMRK1, SLC61A1, MCM5, CCNB2, C17orf58, HMGN5, DUSP12, CPNE8, MANBAL, PIAS3, ZNF143, ROBO1, PTBP3, ANKRD27, RAD51AP1, TMEM209, RNF125, SUPT16H, TCF19, PSMG3, NUP155, ACAA1, DHODH, NDRG3, CFAP68, DBF4, GLOD5, ATP9A, ECHS1, PROS1, DRC8, MARCO, PRC1, CKAP5, LOX, ACOX2, MAGED2, CCDC71L, RMI1, ABAT, EIF1AD, XDH, GDPD1, IGF1, NR2C2AP, XPO5, TLCD4, PHLDB2, CKAP2L, NFKBIZ, FLVCR1, IQGAP3, PLGLB2, LIX1L, SLC41A2, SLC1A1, ALG6, RASSF3, BCO2, TUBE1, PGLYRP2, KMO, CENPU, PAPSS2, MAP2, PPL, SULT1A1, GRPEL2, GIT2, NFYA, DNM1L, TATDN3, SPATA6L, DCLRE1B, BCKDHB, PIPOX, CIDEB, CPSF6, MOGAT2, ETS2, SLC2A2, ABCA6, ZMYND19, CHD1L, CAT, STK39, C5orf22, FANCD2, TRMT6, TLCD1, HMGB2, SESTD1, IARS1, TAT, ZSWIM5, ANGPTL3, ARHGEF26, STAM, HAO1, TMEM147, ZFP1, FANCG, CDKN2A, ANLN, GINS1, ADI1, HJURP, ITGA6, ERMP1, PRCP, NUP205, GYS2, SERPINA4, FYB2, PPP4R1, IPO9, GPD2, ZNF704, RFC3, OSBPL3, RND3, HMGN4, PTMS, NUSAP1, MYOM2, ANGPTL1, AMMECR1, CLYBL, DAO, BKGD, FAM222A, VARS1, LRG1, CBS, CKAP2, CYP2C9, CUTA, SUCLG2, CDC25C, CBLL1, PROZ, GPC3, GCDH, TTF2, TESC, CEP55, BORA, KIF4A, ACAT1, SERPINF2, KIF11, RBKS, CSAD, NT5DC1, NR3C2, MCM3, PAFAH1B3, LPCAT1, SLC27A5, LEF1, ACSL1, CAPRIN1, IDUA, NHSL3, RALY, SMYD3, BCHE, CBR4, RUNDC1, ABL2, MRO, C6, ZKSCAN8, YEATS2, BOD1, MEA1, DENND6A, MAD2L1, FOXM1, CCL20, RNF130, CD1D, SPC25, FAM13A, RBM42, EIF5, SCP2, HMMR, PSRC1, TTLL4, THRSP, FRMD4B, NEK2, NUP107, CXCL2, ADH6, CPED1, ASPA, SLC16A2, ACADS, SERPINA10, DBH, CPB2, NPC1L1, BRD8, PIGU, MKI67, MED12, CLEC4G, CPD, ADAMTS13, ARL2, TRIM32, GPD1, GSTZ1, RIPOR3, CENPL, SOX4, TAPT1, ABCG8, DNAJC9, TYMS, WDR12, NAMPT, SORT1, DCAF7, SERPINH1, UTRN, SUV39H2, DNASE1L3, PON1, PDE7A, ABCA8, CLEC1B, ITLN1, PUS1, TRIP13, UBE2T, OIP5, TAOK1, PAQR9, SORL1, ADH4, LEAP2, CKS2, ETNPPL, ALDOB, ZWINT, CASK, LBR, CYP2B6, UPF3B, NDRG2, ACSM3, NUF2, PLEKHH1, SERPINB8, HSP90AB1, PDSS1, APOF, CYP1A2, MDC1, GRHPR, PACC1, PTH1R, PLXNC1, TTK, CDHR2, CYB5A, FANCI, DIRAS3, SNRPB, DCK, SLC26A2, CPSF3, PKDCC, PHYHD1, ALDOA, SLC39A5, ACLY, NPC1, ASGR2, TCHP, GPD1L, AVL9, PWWP2A, FERMT2, CUL4B, SBNO1, CPN2, PDCD5, C8B, PTS, AKR1D1, MMUT, PHF21A, AGXT2, HSF2, SNRPE, RHEB, RNASEH2A, CDT1, TPPP2, SHBG, FBXO45, NSL1, ANGPTL6, CYP4F3, CYP8B1, FUS, COPB1, ITGB1BP1, ACADM, TM6SF2, FAM110C, SAP130, DEPDC7, POLR3A, RNF20, ACYP2, GPR146, GMPS, DYRK2, F11, PLPP3, ALDH2, RHOB, DPF2, RNF157, BRMS1, PFAS, CASP2, CCT5, C1R, MTFR2, CEP72, JADE3, PLG, BDH1, MSRA, RAB11FIP4, TSLP, WDR4, PSME3, HIC2, RRM2, TRIM24, SGO2, E2F8, SPSB2, RRP1B, SMC4, SFT2D2, OAF, COLEC10, FAM149A, ABCC10, ORC6, PRKDC, SLC26A11, MBNL2, SLC9B2, JDP2, CDC20, BMPR1A, MCM4, TACC3, KLKB1, EIF2S3, SOWAHA, ADRA1A, SLC41A3, KIF14, CYP4V2, MGMT, RCL1, C3orf85, CYP2A7, HMGA1, STX6, DYNLL1, ALDH8A1, NUDT1, FRMD8, ORM1, ATP11C, KHDC4, MFAP3L, ZFP64, SLC22A1, NRAS, NAP1L1, CSRNP1, NAA40, PHF6, NCAPG2, LDHD, HEY1, ANP32E, ALDH6A1, GMNN, UBE2S, SLC28A1, NUP62, ZBED8, ADGRA3, GADD45G, HAAO, LCAT, AZGP1, DTL, MAP4K4, MGAT4A, NRF1, EXPH5, RNF8, CNGA1, RBP5, CNTN4, MZT1, CSNK1G1, ARL15, MACROD1, PDZK1IP1, CDC37L1, AACS, PUS7, PBLD, ACSL4, CYP39A1, CREB3L2, RCN2, ABHD6, CDKN3, F9, SLCO4C1, STAB2, TMEM98, IYD, ENPEP, CDC25B, ENTREP3, FANCF, TRIM71, SLC25A20, KLHL23, NAP1L5, CCNE1, TMEM38B, H2AZ1, MTA3, PON3, DCP2, SLC4A4, ZG16, CKAP4, MCM8, COBLL1, H2AX, CBX3, OIT3, MACROH2A1, S100A9, TMSB10, CBFA2T2, DENND5A, LPA, UQCC6, GNE, DLGAP5, SYNJ2, NCAPD2, E2F3, TIGD1, GPT, PGP, CCNE2, ITIH4, CDC23, CYP4F12, RCC2, PCNA, KIF18A, SRPK1, BDH2, FUOM, CD81, ACSM5, DUSP1, ID2, PCLAF, MAT1A, BUB3, SOCS2, CD5L, NOSTRIN, SACK1D, CDCA5, DCTN2, PEG10, MELK, CCT6A, HSD17B6, TOPBP1, SLC46A3, DYNLT2B, LIG1, DDX39A, SMARCC1, MYO19, KHK, NCAPG, MORC2, FNDC4, RRM1, ALPL, UHRF1, DNAAF5, ADCK2, C5orf34, PLCB1, U2SURP, SMG5, PALM3, PTTG1, ZNF605, SFN, MATR3, NONO, MST1, STIP1, NPNT, TMEM131L, GPATCH1, CEP152, SEPTIN8, CACYBP, ART4, GAS2L3, EFCAB11, BLVRA, HOMER1, TMPO, STARD5, VRK1, POLD1, MASP1, SLC25A47, IDNK, VPS33A, CCNB1, CWC27, DHRS12, SLC35D1, DTYMK, BLM, NIT2, SLC38A4, NSD2, MCM6, BLTP3A, CCDC86, PGM1, HSPB1, ETFRF1, KIF2A, ARLN, MAN1C1, NEU1, SLC27A2, MFSD6, PAPSS1, SLC18B1, SANBR, ITIH1, CNDP1, RNF34, LAMC1, SKAP1, HECTD2, CHML, G0S2, TCERG1, APOBEC3B, PEMT, ZNF493, RBM12, BARD1, CDK1, CYP4F2, F8, TMEM201, ARFGEF2, CDA, ECT2, SLC16A4, NABP2, RAB17, ZIC2, CDC7, NNMT, GTF2IRD1, DEPDC1B, HAO2, CA2, SHCBP1, SATB2, TKFC, PRMT3, SPRYD4, TMEM106C, SQLE, ASS1, GTPBP4, MED28, ASPM, DR1, ATIC, KIF3A, TPGS2, NME1, GCKR, SNRPA, FTCD, MPDZ, DTX1, ETFDH, HAUS3, IGF2BP2, DNAJB6, ABCC5, CP, KNTC1, GM2A, ZWILCH, CRHBP, LARS1, C9orf72, BUB1B, SLBP, ITGB3BP, IGFBP4, FEN1, PNPLA7, GNL2, NKIRAS2, STIL, KIF2C, THOC2, SLC39A10, MRGBP, TMEM47, CYP2C8, MCM7, ABHD2, STMN1, CCDC93, TAF5, SPATS2, DDX41, CYP26A1, GPSM2, SARDH, RMDN2, BIRC5, C21orf91, JADE2, GNMT, KIF15, ASGR1, FAH, IDO2, KIF18B, DONSON, ANG, PHIP, BANF1, CENPF, TPMT, RMI2, CNOT11, ECHDC2, RACGAP1, SACS, IVD, RHNO1, GOLT1B, IFT52, TOP2A, PIK3R3, AURKA, ALDH4A1, TMEM192, AKR7A3, TIPIN, GRAMD1C, ACMSD, GHR, SLCO2B1, C8A, AGXT, TK1, RFXANK, SPNS1, ADH1A, THEM4, SPC24, UBAP2, CNTN3, JMJD4, OFD1, LSM11, CS, ZNF260, TMEM69, PDZD11, FAHD2A, JPT1, PRKAG2, CDCA4, CD14, DCAF16, MDK, BBOX1, FERRY3, GLS, NDC80, CCSAP, TMEM267, CCDC117, C18orf54, PCK1, IGFALS, SPDL1, SLC22A7, ZNF318, ZNF322, TTR, UBAP2L, PDLIM5, SELE, QDPR, FN3KRP, ADNP, APOA5, GLA, POLA1, CIZ1, USP14, RP9, SRM, GNA14, CTBS, FABP5, POLG2, FCGR2B, TPD52L1, HMGCL, XPO1, COG5, HP, GPHN, NUP37
Column: Table_2.XLSX-CytoscapeInput-nodes-turquoise-nodeName
Caption: identified the turquoise module as the most relevant to HCC progression for subsequent analyses (**Supplementary Table 2**)  Turquoise module genes  Click here for additional data file

Paper: PMC7940693
